Gene lists read by software from the paper's tables and supplementary files (Rummagene). Names were converted to human gene symbols, whatever the organism studied; row order is not kept.

Genes (7): ATP5PF F10 F11 F12 F3 F7 F9
Column: pnas.2518761123.sapp.pdf-1-Unnamed_2

Paper: PMC13079928
